Paper: PMC13580661
Gene lists read by software from the paper's tables and supplementary files (Rummagene). Names were converted to human gene symbols, whatever the organism studied; row order is not kept.

Column: JCMM-30-e71367-s001.docx-1-Primers
Genes (17): ABHD14A, ADAMTS9, C4orf54, CHI3L2, CYP24A1, IL17A, IL23A, IL4I1, IL6, KLK13, MERTK, MN1, PADI1, PCDHGB7, PPBP, RPL36A, UBE2F
